Paper: PMC9552828
Gene lists read by software from the paper's tables and supplementary files (Rummagene). Names were converted to human gene symbols, whatever the organism studied; row order is not kept.

Column: fpsyg-13-954827.nxml--Criteria
Genes (5): C2 C3 C4A C5 C6
